Source: Rummagene, which extracts columns of genes from supplementary tables. Genes are given as human symbols even where the study used another organism, and not in the table's order.

Genes (7): CYBB, DUOX1, DUOX2, NOX1, NOX3, NOX4, NOX5
Column: main.nxml--Source_of_free_redical
Caption: that demonstrates the crosstalk between free radical generating systems and autophagy (Fig. 3 and **Table 1**)  Autophagy-Free radical cross-talkNOX1NOX2NOX3NOX4NOX5DUOX1DUOX2Xanthine oxidase(XO)mitochondrionNOS

Paper: PMC7451718
